Gene lists read by software from the paper's tables and supplementary files (Rummagene). Names were converted to human gene symbols, whatever the organism studied; row order is not kept.

Genes (27): ADRB2 AR CCNA2 CDK2 CHEK1 DPP4 ESR1 ESRRB F7 GSK3B HSP90AB1 KCNH2 KDR MAPK14 NCOA1 NCOA2 NOS2 NR3C1 NR3C2 PDE3A PGR PIM1 PPARG PTGS1 PTGS2 RXRA SCN5A
Column: ijmsv17p2240.nxml--Gene_code
Caption: Table **2**  Predicted target from active ingredientsNOS2PTGS1KCNH2ESR1ARSCN5APPARGPTGS2F7KDRRXRAPDE3AADRB2ESRRBDPP4MAPK14GSK3BHSP90AB1CHEK1IGHG1PIM1CCNA2NCOA1NCOA2NR3C2NR3C1CDK2PGR

Paper: PMC7484651
